Paper: PMC13637360 (part 2 of 2)
Gene lists read by software from the paper's tables and supplementary files (Rummagene). Names were converted to human gene symbols, whatever the organism studied; row order is not kept.

Column: 12890_2026_4490_MOESM4_ESM.docx-0-COPD-Gene_n_2724
Genes (2228): A2M ABCA1 ABCA13 ABCA3 ABCA5 ABCA6 ABCA7 ABCB1 ABCB11 ABCB4 ABCC1 ABCC2 ABCC4 ABCC9 ABCG1 ABCG2 ABHD12B ABHD2 ABL1 ACAD9 ACADS ACD ACE ACE2 ACHE ACKR2 ACKR3 ACKR5 ACTA1 ACTA2 ACTB ACVR1B ACYP1 ADA ADAM15 ADAM17 ADAM19 ADAM33 ADAM8 ADAM9 ADAMTS13 ADAMTSL1 ADARB1 ADARB2 ADCY1 ADCY2 ADCY3 ADCY8 ADCYAP1R1 ADGRG1 ADGRG6 ADGRL4 ADH1C ADIPOQ ADIPOR1 ADM ADORA2A ADORA2B ADRA1D ADRB1 ADRB2 AFM AFP AGBL4 AGER AGR2 AGRN AGT AGTR1 AHCY AHNAK AHR AHRR AHSG AHSP AICDA AIMP1 AIMP2 AIP AKAP12 AKAP5 AKAP8 AKAP9 AKR1A1 AKR1C3 AKR1C4 AKT1 ALAD ALB ALDH1L1 ALDH2 ALDOA ALG10 ALK ALMS1 ALOX12 ALOX15 ALOX5 ALOX5AP ALPL AMACR AMOTL1 AMPD1 AMT ANGPT1 ANGPT2 ANGPTL4 ANK3 ANKRD2 ANKRD26 ANKRD44 ANKRD7 ANO1 ANXA1 ANXA11 ANXA5 AOC3 AP2A2 AP3D1 APAF1 APC APELA APEX1 APIP APLF APLNR APOA1 APOA2 APOA4 APOB APOE APOH APOM APTX AQP5 ARB2A ARCN1 AREG ARF4 ARG1 ARG2 ARHGAP5 ARHGDIA ARHGDIB ARL4A ARMCX2 ARNT ARPIN ARRB2 ARRDC1 ARVCF ASGR1 ASRGL1 ASTN2 ASXL1 ATAD1 ATF3 ATF4 ATF6 ATG16L1 ATG4B ATG5 ATG7 ATM ATP10B ATP12A ATP1B2 ATP2A1 ATP2A2 ATP2C2 ATP7B ATP8B1 ATR ATRIP ATRNL1 ATRX ATXN7 AUH AURKA AVP AXIN2 AXL AZGP1 AZU1 B2M B3GAT1 BAIAP2 BAK1 BAMBI BANF1 BAP1 BARD1 BAX BCL2 BCL2L1 BCL6 BCR BDKRB2 BDNF BECN1 BGLAP BHMT BHMT2 BICD1 BID BIRC3 BIVM-ERCC5 BLM BMAL1 BMAL2 BMP4 BMP6 BMPR1A BMPR2 BNIP3L BOD1L1 BOLA3 BPI BPIFA1 BPIFB1 BRAF BRCA1 BRCA2 BRD10 BRD4 BRINP3 BRIP1 BSG BST1 BTBD16 BTC BTG3 BTRC BUB1 BUB1B BUB3 C12orf42 C14orf39 C1GALT1C1 C3 C3AR1 C4A C4BPB C4orf33 C5 C5AR1 CA3 CA4 CA9 CADM1 CADM2 CALB2 CALCA CALCR CALN1 CALR CAMK1D CAMK2A CAMP CANT1 CANX CAP1 CAPN1 CARMIL2 CASP10 CASP3 CASP8 CASP9 CASR CAST CAT CAV1 CBL CBR1 CBR3 CBS CCDC174 CCDC38 CCDC71L CCDC8 CCDC91 CCHCR1 CCKBR CCL1 CCL11 CCL13 CCL17 CCL18 CCL19 CCL2 CCL20 CCL21 CCL22 CCL24 CCL26 CCL3 CCL4 CCL5 CCL7 CCN1 CCN2 CCNA1 CCNA2 CCND1 CCND3 CCNH CCNL1 CCR1 CCR2 CCR3 CCR4 CCR5 CCR6 CCR7 CCR8 CD14 CD151 CD163 CD1A CD200 CD207 CD209 CD22 CD24 CD27 CD274 CD28 CD36 CD4 CD40 CD40LG CD58 CD5L CD63 CD68 CD69 CD70 CD74 CD79A CD80 CD81 CD83 CD86 CD8A CD9 CD93 CD96 CDA CDC25A CDC25B CDC25C CDC42EP3 CDC45 CDC50A CDC5L CDC6 CDC73 CDCA7 CDH1 CDH13 CDH15 CDH23 CDH6 CDHR3 CDIPT CDK1 CDK2 CDK4 CDK5 CDK6 CDK7 CDKN1A CDKN1B CDKN1C CDKN2A CDRT4 CDT1 CDYL CEACAM1 CEACAM5 CEACAM6 CEACAM7 CEBPA CEBPB CELSR1 CEMIP CENPS CENPX CEP57 CER1 CETP CFAP221 CFAP47 CFAP58 CFH CFLAR CFTR CGA CGAS CHAT CHEK1 CHEK2 CHGA CHI3L1 CHIA CHID1 CHIT1 CHRM1 CHRM2 CHRM3 CHRM5 CHRNA1 CHRNA3 CHRNA4 CHRNA5 CHRNA7 CHRNB4 CHUK CIP2A CIRBP CISH CKB CKM CKMT1B CKMT2 CLCA1 CLDN2 CLDN4 CLEC5A CLEC7A CLEC9A CLSPN CLSTN2 CLU CNN1 COBL COL18A1 COL1A1 COL1A2 COL4A3 COL6A1 COL8A1 COMMD10 COMT COPA COX5A CP CPXM2 CR1 CRACD CRACR2B CRAT CREB1 CREB5 CREBBP CRHR1 CRISPLD2 CRLF2 CRP CRYAB CRYGD CS CSF1 CSF1R CSF2 CSF3 CSMD1 CSNK1A1L CST3 CSTA CSTF1 CTBP1 CTBP2 CTC1 CTH CTLA4 CTNNB1 CTNND2 CTRB1 CTRB2 CTSC CTSD CTSG CTSH CTSK CTSS CTTN CUL1 CUL3 CUL4A CUL7 CX3CL1 CX3CR1 CXADR CXCL1 CXCL10 CXCL11 CXCL12 CXCL13 CXCL14 CXCL16 CXCL2 CXCL5 CXCL6 CXCL8 CXCL9 CXCR1 CXCR2 CXCR3 CXCR4 CXCR6 CYBA CYBB CYBC1 CYCS CYLC2 CYLD CYP17A1 CYP19A1 CYP1A1 CYP1A2 CYP1B1 CYP24A1 CYP27B1 CYP2A13 CYP2A6 CYP2A7 CYP2B6 CYP2C19 CYP2C9 CYP2D6 CYP2E1 CYP2J2 CYP2R1 CYP3A4 CYP3A43 CYP3A5 CYP3A7 CYP46A1 CYP4F2 CYP7B1 CYS1 CYSLTR1 CYSLTR2 CYYR1 DAAM2 DAB2IP DAXX DBH DBP DCAF8L1 DCDC2 DCK DCLRE1A DCLRE1C DCN DCTN1 DDB1 DDB2 DDIT3 DDR1 DDR2 DDT DDTL DDX1 DDX11 DDX18 DDX39A DDX41 DDX47 DEFB1 DEFB103B DEFB4A DFFB DGKA DHDH DHFR DHX36 DHX9 DIABLO DICER1 DIO1 DIO2 DIPK2A DIS3L2 DKC1 DKK1 DKK2 DLG1 DMAC1 DMD DNA2 DNAAF4 DNAH5 DNAH6 DNAH8 DNAJB4 DNAJC15 DNAJC18 DNER DNMT1 DNMT3B DNTTIP2 DOCK1 DOCK4 DPP10 DPP4 DRD1 DRD2 DRD4 DSCAM DUOX1 DUOX2 DUSP1 DUSP4 DYNC2H1 DYRK2 E2F4 EDEM1 EDIL3 EDN1 EEF1A2 EFEMP2 EFHC1 EFNA2 EFS EGF EGFR EGLN1 EGLN2 EGR1 EGR3 EHF EIF2A EIF2AK3 EIF4EBP1 EIF4ENIF1 ELAC2 ELANE ELAVL1 ELMO1 ELN EME1 EMX2 ENG ENO1 ENO2 ENOSF1 ENTPD1 EP300 EPAS1 EPCAM EPHB2 EPHX1 EPHX2 EPO EPRS1 EPX ERBB2 ERBB3 ERCC1 ERCC2 ERCC3 ERCC4 ERCC5 ERCC6 ERCC6L ERCC6L2 ERCC8 ERRFI1 ESM1 ESR1 ESR2 ETAA1 ETV6 EXD2 EXO1 EXO5 EXPH5 EXT1 EXT2 EYA1 EYA2 EZH2 EZR F11 F13A1 F2 F2R F2RL1 F3 F9 FAAP100 FAAP20 FAAP24 FABP4 FABP5 FABP7 FAH FAIM2 FAM120B FAM13A FAN1 FANCA FANCB FANCC FANCD2 FANCE FANCF FANCG FANCI FANCL FANCM FARSB FAS FASLG FBH1 FBLN1 FBLN5 FBN1 FBXL16 FBXL7 FBXO11 FBXO32 FBXO33 FBXO38 FBXW7 FCGR1A FCHO2 FEN1 FERMT3 FEZ2 FFAR2 FGA FGB FGF1 FGF10 FGF2 FGF23 FGF4 FGF7 FGF9 FGFR1 FGFR2 FGG FGL2 FH FHIT FHL1 FIGNL1 FKBP5 FLCN FLT1 FLT3 FMR1 FN1 FN3K FNDC5 FNIP1 FOCAD FOLH1 FOS FOSL1 FOSL2 FOXA1 FOXA2 FOXC1 FOXG1 FOXO1 FOXO3 FOXP1 FOXP3 FPR2 FPR3 FSBP FSCN1 FST FSTL1 FTO FUNDC1 FUT2 FUT8 FUT9 FYB1 FZD4 FZD7 FZD8 G3BP1 G6PD GAA GAB2 GABARAPL1 GABPA GABRA2 GABRB1 GADD45A GALC GAPDH GATA2 GATA3 GATA4 GC GCLC GCLM GDF11 GDF15 GEMIN5 GEN1 GGH GGT1 GHR GHRL GIMAP2 GINS1 GLA GLB1 GLE1 GLIS3 GLP1R GLRX GMPR2 GNAT2 GNL3L GNPDA2 GP1BB GPC3 GPNMB GPR15 GPR37 GPRC5A GPRC5B GPSM1 GPT GPT2 GPX1 GPX2 GPX3 GPX4 GREM1 GRIA3 GRIK2 GRIK5 GRIN2B GRK6 GRM1 GRM7 GRN GRP GSDMA GSK3B GSR GSS GSTA1 GSTA4 GSTCD GSTM1 GSTM3 GSTO1 GSTO2 GSTP1 GSTT1 GSTZ1 GULP1 GYPA GZMA GZMB GZMK H2AC18 H2AC20 H2AX H2BC21 H3-3B H3-4 H3-5 H3-7 H3C12 H3C13 HADHA HADHB HAMP HAS1 HAS2 HAVCR2 HBA1 HBB HBEGF HBG2 HCK HCRT HDAC1 HDAC2 HDAC5 HDAC6 HDAC7 HDAC8 HDAC9 HELB HELLS HELQ HERC2 HES1 HEYL HFE HFM1 HGF HHIP HHLA2 HIF1A HIF1AN HIRA HLA-A HLA-B HLA-C HLA-DPA1 HLA-DPB1 HLTF HMGB1 HMGCR HMOX1 HMOX2 HNF1A HNRNPA2B1 HNRNPD HNRNPH2 HNRNPLL HOXB13 HP HPRT1 HPSE HRAS HRH1 HRH2 HROB HS6ST1 HSD17B1 HSD17B13 HSD17B2 HSD17B4 HSD3B1 HSD3B2 HSF2 HSP90AA1 HSP90AB1 HSP90B1 HSPA12A HSPA1A HSPA1B HSPA1L HSPA4 HSPA5 HSPB1 HSPB8 HSPD1 HSPE1 HSPG2 HTR1B HTR1D HTR2A HTR4 HTRA2 HUS1 HYAL1 HYAL2 HYDIN HYKK HYOU1 IBA57 ICAM1 ICAM3 ICOSLG IDE IDO1 IFIH1 IFIT3 IFNA1 IFNAR2 IFNB1 IFNG IFNGR1 IFNGR2 IFNL3 IFNL4 IFRD1 IGF1 IGF1R IGF2 IGF2R IGFALS IGFBP1 IGFBP2 IGFBP3 IGFBP5 IGFBP6 IGFBP7 IGHMBP2 IGSF1 IGSF3 IKBKB IKZF1 IL10 IL10RA IL11 IL12A IL12B IL12RB2 IL13 IL13RA1 IL13RA2 IL15 IL15RA IL16 IL17A IL17C IL17F IL17RA IL18 IL18R1 IL19 IL1A IL1B IL1R1 IL1R2 IL1RAP IL1RAPL2 IL1RN IL2 IL22 IL23A IL23R IL25 IL26 IL27 IL2RA IL3 IL32 IL33 IL33R IL36A IL36B IL36G IL4 IL4R IL5 IL5RA IL6 IL6R IL7 IL7R IL9 IL9R INPP5E INS INSIG2 INSR INSYN1 IRAG2 IRAK1 IRAK2 IREB2 IRF1 IRF3 IRS1 ISCA2 ISL1 ITGA11 ITGA3 ITGA4 ITGAE ITGAL ITGAM ITGAV ITGAX ITGB1 ITGB2 ITGB3 ITGB5 ITGB8 ITIH4 ITLN1 ITPR1 IVNS1ABP JAG1 JAK2 JAK3 JAKMIP3 JAM2 JCAD JMJD1C JRKL JUN KAT2B KAT5 KAT7 KAZN KCNE1 KCNE2 KCNH5 KCNH7 KCNJ6 KCNN4 KCTD13 KDELR2 KDR KEAP1 KHDRBS2 KIR2DS1 KIT KITLG KL KLF15 KLF5 KLF6 KLF9 KLHL40 KLK1 KLK5 KLRC2 KLRD1 KLRK1 KMT5B KNG1 KRAS KRT18 KRT19 KRT23 KYAT3 LACTB LAMA1 LAMA2 LAMP2 LAMP3 LBP LCAT LCN1 LCN2 LDLR LEF1 LEP LEPR LEPROT LGALS13 LGALS3 LGALS9 LGR6 LHX9 LIG1 LIG3 LIG4 LILRB4 LINGO2 LIPC LIPF LIPM LITAF LMNA LMNB1 LMO2 LMOD1 LMOD3 LMX1A LOX LOXL2 LPAR1 LPCAT1 LPCAT2 LPL LRATD1 LRIG1 LRP1B LRP5 LRP6 LRP8 LRRC49 LRRC9 LSM11 LSR LTA LTA4H LTB4R LTB4R2 LTBP4 LTBR LTC4S LTF LY96 LYN LYNX1 LZTR1 LZTS1 M1AP MAD2L2 MAF MAFB MAGEC1 MAGEC2 MAJIN MALT1 MAML3 MAN1B1 MAOB MAP10 MAP1LC3A MAP1LC3B MAP2K1 MAP2K2 MAP2K3 MAP2K7 MAP3K13 MAP3K19 MAP3K5 MAPK1 MAPK10 MAPK13 MAPK14 MAPK15 MAPK3 MAPK7 MAPK8 MAPK8IP2 MAPKAPK2 MARCHF1 MARCO MASP1 MASP2 MAST2 MATR3 MAVS MAX MB MBD2 MBD4 MBL2 MBOAT7 MCAM MCC MCIDAS MCL1 MCM10 MCM3 MCM3AP MCM4 MCM6 MCM8 MCM9 MCTP2 MDC1 MDH1B MDK MDM2 MEF2D MEGF10 MEN1 MERTK MEST MET METTL3 MFGE8 MFN2 MGAT5 MGMT MGST1 MGST3 MID1 MIF MIPEP MIS18BP1 MITF MLH1 MLH3 MME MMP1 MMP10 MMP12 MMP13 MMP14 MMP16 MMP2 MMP25 MMP3 MMP7 MMP8 MMP9 MMRN1 MOB3B MOCS3 MOXD1 MPDU1 MPEG1 MPO MPP2 MRC1 MRE11 MREG MRPL28 MSANTD3 MSH2 MSH3 MSH4 MSH5 MSH6 MSLN MSMB MSR1 MSRA MSTN MSX2 MT-CO1 MT-CO2 MT2A MTHFD1 MTHFD1L MTHFD2 MTHFR MTOR MTR MTREX MTRR MTUS2 MUC1 MUC16 MUC2 MUC3A MUC4 MUC5AC MUC5B MUC6 MUC7 MUC8 MUS81 MUSK MUTYH MVP MX1 MYB MYBL2 MYC MYCN MYD88 MYF5 MYH6 MYL1 MYLK3 MYNN MYO16 MYO1A MYO5A MYOD1 MYOG MYOM2 MYPN MYSM1 NAA80 NAMPT NARS1 NAT1 NAT2 NBN NBR1 NCF1 NCF2 NCF4 NCOA3 NCOA4 NCOR2 NECTIN3 NEDD4 NEDD4L NEIL1 NEIL3 NETO1 NEU1 NF1 NF2 NFATC3 NFE2L2 NFKB1 NFKBIA NFKBIE NFU1 NFYC NGF NGFR NHEJ1 NHLRC2 NHP2 NID2 NINJ1 NKRF NKX2-1 NLRP1 NLRP10 NLRP3 NLRX1 NME2 NME9 NMUR2 NNMT NOD1 NOD2 NOL8 NOP10 NOS1 NOS1AP NOS2 NOS3 NOTCH1 NOTCH3 NOX4 NPC2 NPPA NPPB NQO1 NR1H3 NR1H4 NR1I2 NR2C2 NR3C1 NR4A3 NRAS NREP NRF1 NRG1 NRG3 NRP1 NSD1 NSMCE2 NSMCE3 NSUN2 NT5DC1 NT5E NTF3 NTHL1 NTM NTRK1 NUBP1 NUBP2 NUCB2 NUCLEOLIN NUDT12 NUF2 OAS1 OAT OBSL1 OCA2 OGG1 OLFM4 OMA1 OMP OPA1 OPCML OPRD1 OPRM1 ORAI1 ORAI3 ORMDL3 OSBPL2 OSBPL6 OSGIN1 OTC OTOL1 P2RX3 P2RX4 P2RX7 PAK6 PALB2 PAMR1 PANX1 PAPPA PARD3 PARG PARK7 PARP1 PARP2 PARP4 PAX3 PAX5 PAXIP1 PAXX PBRM1 PCDH10 PCDH19 PCDH8 PCMT1 PCNA PCNT PCSK9 PCTP PDCD1 PDCD1LG2 PDCD5 PDE3A PDE3B PDE4A PDE4B PDE4C PDE4D PDE4DIP PDE5A PDE7A PDGFRA PDGFRB PDHA1 PDIA6 PDZD2 PECAM1 PECR PELI2 PEPD PF4 PF4V1 PGAM5 PGF PGR PHB1 PHEX PHGDH PHOX2B PI3 PIAS1 PIAS4 PIEZO1 PIF1 PIGR PIK3C2A PIK3CA PIK3CB PIK3CD PIK3CG PIK3R3 PIM1 PIM3 PIN1 PINK1 PIR PKM PKN2 PLA2G10 PLA2G2A PLA2G2D PLA2G4A PLA2G6 PLA2G7 PLA2R1 PLAGL2 PLAT PLAU PLAUR PLCE1 PLK1 PLPP3 PLTP PML PMS1 PMS2 PNKP PNPLA3 POC1B POLB POLD1 POLD3 POLD4 POLE POLH POLI POLL POLM POLN POLQ POLR2H PON1 PON2 POSTN POT1 PPARA PPARD PPARG PPARGC1A PPBP PPFIA2 PPHLN1 PPIA PPIG PPM1A PPM1D PPP1R12C PPP1R2C PRDM15 PRDM2 PRDX6 PRF1 PRIM1 PRKAA1 PRKACA PRKACB PRKAR1A PRKCA PRKCD PRKCZ PRKDC PRKN PRL PRMT1 PRMT5 PRMT7 PROM1 PROZ PRRC2B PRSS35 PRTN3 PRUNE2 PSAT1 PSMA4 PSORS1C1 PSORS1C2 PTAFR PTCH1 PTCHD1 PTEN PTGER1 PTGER2 PTGER4 PTGIS PTGS1 PTGS2 PTH PTPA PTPN1 PTPN11 PTPN22 PTPN3 PTPN6 PTPRD PTX3 QKI RAB15 RAB26 RAB27A RAB32 RAB3A RAB4B RAC1 RAC2 RACK1 RAD17 RAD18 RAD21 RAD23B RAD50 RAD51 RAD51B RAD51C RAD51D RAD52 RAD54B RAD54L RAD9A RAF1 RAG1 RAN RAP1A RAP2C RAPGEF3 RAPGEF4 RARA RARB RARG RARRES2 RASA2 RB1 RB1CC1 RBBP8 RBFOX1 RBP4 RCN3 RCSD1 RECK RECQL RECQL4 RECQL5 RELA RELB REN RERG REST RET RETN REV1 REV3L RFC2 RFWD3 RGS10 RGS11 RGS17 RGS2 RGS20 RGS5 RGS6 RGS8 RGS9 RHBDD1 RHBDF2 RHOD RHOH RIF1 RIGI RIMS1 RIN3 RIPK1 RIPK2 RIPK3 RIT1 RLN1 RMDN2 RMI1 RMI2 RNASE2 RNASE3 RNASEH1 RNASEL RNF150 RNF168 RNF212 RNF4 RNF41 RNF8 ROBO2 ROCK1 ROMO1 RORA RORC ROS1 RPA1 RPA2 RPA3 RPH3A RPL11 RPL32 RPL35A RPL36A-HNRNPH2 RPL5 RPS17 RPS19 RPS24 RPS27A RPS6KA2 RPS6KA5 RRAS RREB1 RSPH1 RSPH3 RSPH9 RTEL1 RUNX1 RXRA RXRB RXRG S100A1 S100A12 S100A4 S100A7 S100A8 S100A9 S1PR2 S1PR5 SAA1 SAMD9L SAMHD1 SAT2 SATB1 SBDS SCARB1 SCFD2 SCGB1A1 SCLT1 SCNN1G SCUBE2 SDC1 SDHA SDHAF2 SDHB SDHC SDHD SEC14L2 SEC24C SELENOF SELENON SELENOP SELL SELP SELPLG SEMA7A SEPTIN2 SEPTIN7 SEPTIN9 SERINC1 SERPINA1 SERPINA10 SERPINA11 SERPINA12 SERPINA2 SERPINA3 SERPINA4 SERPINA6 SERPINA7 SERPINA9 SERPINB1 SERPINB8 SERPINB9 SERPINC1 SERPINE1 SERPINE2 SERPINF1 SERPING1 SERPINI1 SESN2 SETD2 SETX SEZ6L SFRP2 SFRP5 SFTPA1 SFTPA2 SFTPB SFTPC SFTPD SGK1 SGMS1 SGMS2 SGO1 SH3GL2 SHBG SHMT1 SHOC2 SHOX SIGLEC1 SIGLEC14 SIGLEC8 SIGLEC9 SIRPA SIRT1 SIRT2 SIRT3 SIRT6 SKIC2 SKP2 SLAMF1 SLC11A1 SLC16A4 SLC16A7 SLC17A5 SLC18A2 SLC19A1 SLC22A3 SLC23A1 SLC23A2 SLC24A3 SLC26A4 SLC27A6 SLC2A1 SLC2A4 SLC30A1 SLC30A4 SLC35F4 SLC38A6 SLC39A2 SLC39A7 SLC44A1 SLC4A1 SLC4A2 SLC52A2 SLC52A3 SLC5A12 SLC6A3 SLC6A4 SLCO6A1 SLIT2 SLPI SLX1A SLX4 SMAD2 SMAD3 SMAD4 SMAD7 SMARCA2 SMARCA4 SMARCAD1 SMARCAL1 SMARCB1 SMC3 SMC5 SMC6 SMPD2 SNAI1 SNAI2 SNCG SNRPN SNTG1 SNX9 SOAT2 SOBP SOCS2 SOCS3 SOCS5 SOD1 SOD2 SOD3 SOFU1 SOS1 SOS2 SOWAHB SOX1 SOX30 SOX5 SP1 SP100 SPAAR SPAG16 SPARC SPATA13 SPCS3 SPDEF SPIDR SPINK13 SPINT1 SPINT2 SPNS2 SPO11 SPP1 SPRED1 SPRTN SPRY2 SQSTM1 SRA1 SRC SREK1 SRF SRP72 SRSF1 SRXN1 SSBP1 SSTR3 ST6GAL1 ST8SIA2 STAT1 STAT3 STAT4 STAT6 STIM2 STING1 STK11 STK11IP STN1 SUFU SULF2 SULT1A1 SUMF1 SUMO1 SUMO2 SUPV3L1 SURF1 SUV39H1 SWSAP1 SYK SYT1 SYT9 TAC1 TAC3 TACC2 TACR2 TACSTD2 TAFA2 TAMM41 TAS2R1 TBCK TBX1 TBX4 TBX5 TCEAL1 TCF12 TCHP TCIM TCN2 TCOF1 TDP1 TDRD3 TEK TEKT3 TENM2 TENM3 TENM4 TENT5C TEP1 TERB2 TERF1 TERF2 TERT TES TET1 TET2 TET3 TF TFAM TFAP2C TFEB TFF1 TFF2 TFF3 TFRC TGFA TGFB1 TGFB2 TGFBR1 TGFBR2 TGFBR3 TGIF1 TGM1 TGM2 THBD THBS1 THSD4 THSD7A TIA1 TICRR TIMELESS TIMP1 TIMP2 TIMP3 TINCR TINF2 TIPIN TK2 TLL1 TLR1 TLR2 TLR3 TLR4 TLR5 TLR6 TLR7 TLR8 TLR9 TM6SF2 TMBIM4 TMC3 TMED3 TMEM127 TMEM169 TMEM182 TMEM196 TMEM200A TMEM203 TMEM254 TMEM26 TMPO TMPRSS2 TNC TNF TNFRSF10A TNFRSF10B TNFRSF11A TNFRSF11B TNFRSF12A TNFRSF1A TNFRSF1B TNFRSF21 TNFRSF8 TNFSF10 TNFSF11 TNFSF12 TNFSF13B TNIP1 TNKS TNNI3 TNNT2 TNS1 TOLLIP TOP1 TOP1MT TOP2A TOP2B TOP3A TOP3B TOPBP1 TP53 TP53BP1 TP53I3 TP63 TP73 TPI1 TPO TRA TRAF6 TREM1 TREX1 TRIM16 TRIM63 TRIP4 TRPA1 TRPC1 TRPC3 TRPC4 TRPC6 TRPM7 TRPM8 TRPS1 TRPV1 TRPV4 TSC1 TSC2 TSG101 TSHR TSLP TSN TSPAN17 TSPAN5 TSPO TSPO2 TTF1 TTF2 TTN TTR TUG1 TWNK TXN TXNRD1 TYMS TYR UBC UBE2I UBE2N UBE2T UBE2V2 UCHL1 UCP2 UCP3 UFD1 UGT1A4 UIMC1 ULK1 UNG UQCRC2 USH2A USP1 USP10 USP14 USP17L2 USP25 USP7 UTS2 VAMP2 VAMP3 VAMP8 VAPA VCAM1 VCAN VCL VDAC1 VDAC2 VDR VEGFA VEGFB VEGFC VEPH1 VHL VIP VIPR1 VIPR2 VSIR VTN VWF WAS WDHD1 WEE1 WFDC2 WHRN WIPF1 WLS WNK1 WNT3A WNT4 WNT5A WNT5B WNT7A WRAP53 WRN WRNIP1 WT1 WWOX WWTR1 XAB2 XBP1 XDH XIRP2 XK XPA XPC XRCC1 XRCC2 XRCC3 XRCC4 XRCC5 XRCC6 YAP1 YBX3 YES1 YWHAQ YY1 ZBED5 ZBTB17 ZBTB24 ZBTB9 ZEB1 ZFP36 ZFP36L1 ZFPM1 ZFYVE28 ZKSCAN4 ZKSCAN5 ZMPSTE24 ZNF143 ZNF230 ZNF277 ZNF350 ZNF536 ZNF607 ZRANB3 ZW10 ZWINT

Column: 12890_2026_4490_MOESM4_ESM.docx-0-COPD-Gene_n_2724_1
Genes (75): ACE ADAM33 ADRB2 AGER ARCN1 BLM BMAL2 CCL2 CCL5 CDH1 CDKN2A CFTR CHRNA3 CHRNA5 CHRNB4 CRP CXCL8 CYP2R1 CYP46A1 EGFR ELANE ELN EPHX1 ERCC5 EZH2 FAM13A FBLN5 FLCN GC GSTM1 GSTP1 GSTT1 HDAC2 HHIP HMOX1 HYKK IFNG IL13 IL17A IL1B IL6 IREB2 KRAS MAP3K19 MGST1 MGST3 MMP1 MMP12 MMP9 MPO MSH6 PDE3B PDE4A PTEN RNASE3 SCGB1A1 SDHB SERPINA1 SERPINA3 SERPINE2 SFTPB SFTPD SOD1 SOD3 TGFB1 TIMP1 TINCR TLR4 TNF TP53 TSC1 TSC2 TUG1 VDR VEGFA

Column: 12890_2026_4490_MOESM5_ESM.docx-0-COPD-PFHxS_targets_n_58
Genes (58): ACE ANXA5 APOA2 BST1 CASP3 CCNA2 CDK6 DCK DPP4 EGFR ESR1 FABP4 FABP5 FABP7 FGF1 FGFR1 FOLH1 GSTM1 GSTP1 HCK HMOX1 IL2 INSR JAK2 JAK3 KIT MDM2 MIF MMP12 MMP13 MMP2 MMP3 MMP8 MMP9 NOS3 NQO1 NR1H3 NR1H4 NR1I2 OAT PAK6 PDE3B PDE4B PDE4D PDE5A PPARA PPARG RARA RARB RARG RORA RXRA RXRB SHBG SRC STAT1 TGFB2 VDR

Column: 12890_2026_4490_MOESM5_ESM.docx-0-COPD-PFNA_targets_n_64
Genes (64): ACE AKT1 ALDH2 ANXA5 APOA2 BST1 CASP3 CBR1 CCNA2 CD1A CDK6 DCK DPP4 EGFR ESR1 FABP4 FABP5 FABP7 FGF1 FGFR1 FOLH1 GSTM1 GSTP1 HCK HMOX1 IL2 INSR JAK2 JAK3 KIT MDM2 MIF MMP12 MMP13 MMP16 MMP2 MMP3 MMP7 MMP8 MMP9 NOS2 NOS3 NQO1 NR1H3 NR1H4 NR1I2 OAT PDE3B PDE4B PDE4D PDE5A PPARA PPARG RARA RARB RARG RORA RXRA RXRB SHBG SRC STAT1 TGFB2 VDR

Column: 12890_2026_4490_MOESM5_ESM.docx-0-COPD-PFOA_targets_n_69
Genes (69): ACE AKT1 ALDH2 ANXA5 APOA2 BST1 CASP3 CBR1 CCNA2 CDC25A CDK6 DCK DPP4 EGFR ESR1 FABP4 FABP5 FABP7 FGF1 FGFR1 FOLH1 GSTM1 GSTP1 HCK HMOX1 IL2 INSR JAK2 JAK3 KIT MDM2 MIF MMP12 MMP13 MMP16 MMP2 MMP3 MMP7 MMP8 MMP9 NOS2 NOS3 NQO1 NR1H3 NR1H4 NR1I2 OAT PDE3B PDE4B PDE4D PDE5A PIM1 POLB PPARA PPARD PPARG PTGER2 PTPN1 RARA RARB RARG RORA RXRA RXRB SHBG SRC STAT1 TGFB2 VDR

Column: 12890_2026_4490_MOESM5_ESM.docx-0-COPD-PFOS_targets_n_63
Genes (63): ACE AKT1 ALDH2 ANXA5 APOA2 BST1 CASP3 CBR1 CCNA2 CD1A CDK6 DCK DPP4 EGFR ESR1 FABP4 FABP5 FABP7 FGF1 FGFR1 FOLH1 GSTM1 GSTP1 HCK HMOX1 IL2 INSR JAK2 JAK3 KIT MDM2 MIF MMP12 MMP13 MMP2 MMP3 MMP8 MMP9 NOS3 NQO1 NR1H3 NR1H4 NR1I2 OAT PAK6 PDE3B PDE4B PDE4D PDE5A PIM1 PPARA PPARG RARA RARB RARG RORA RXRA RXRB SHBG SRC STAT1 TGFB2 VDR

Column: 12890_2026_4490_MOESM6_ESM.docx-0-Shared_gene
Genes (57): ACE ANXA5 APOA2 BST1 CASP3 CCNA2 CDK6 DCK DPP4 EGFR ESR1 FABP4 FABP5 FABP7 FGF1 FGFR1 FOLH1 GSTM1 GSTP1 HCK HMOX1 IL2 INSR JAK2 JAK3 KIT MDM2 MIF MMP12 MMP13 MMP2 MMP3 MMP8 MMP9 NOS3 NQO1 NR1H3 NR1H4 NR1I2 OAT PDE3B PDE4B PDE4D PDE5A PPARA PPARG RARA RARB RARG RORA RXRA RXRB SHBG SRC STAT1 TGFB2 VDR
